Paper: PMC3751076
Gene lists read by software from the paper's tables and supplementary files (Rummagene). Names were converted to human gene symbols, whatever the organism studied; row order is not kept.

Column: 1746-1596-8-108.nxml--Antibody
Caption: According to morphology and results of immunohistochemistry (Table **1**)  Immunohistochemical profile of the renal tumourCAM5.2CD10CD15CD56CD117CEACK7CK20CK34βe12CK AE1/AE3EMAP504SRCCTFE3thyroglobulinTTF-1vimentinWT1
Genes (10): WT1, NCAM1, FUT4, TG, VIM, KRT7, TFE3, MME, AMACR, KIT
